Paper: PMC9396407
Gene lists read by software from the paper's tables and supplementary files (Rummagene). Names were converted to human gene symbols, whatever the organism studied; row order is not kept.

Column: mmc4.xlsx-Sheet1-Prey_Gene_Name
Caption: Table S2
Genes (373): ACTB, SUPT16H, ABCE1, RPL21, RPS13, RPL8, U2AF1, AIMP2, DHX9, HNRNPA2B1, MARS1, CCT3, EEF1A1, RFC3, PRMT5, RPL4, STK38, RPS20, FRYL, KRT9, RPS24, RPL36A, UBR5, RBM39, DDX3X, XRCC5, TSLIG3B, PRKAR1A, RPS8, RPSA, COPG2, SERBP1, RPS3A, CCAR1, RPS10, RPS15A, ILF3, ANP32A, QARS1, SNRPD1, RPL23A, SF3B1, HNRNPH1, RPL10A, COPA, EIF2S3, SRSF1, SNRPD2, TELO2, CCT6A, RPS9, ILF2, HNRNPU, NCAPD2, AMPD2, CLNS1A, PRPF8, COPB2, RPL27, ACLY, DNAJA2, EEF1G, KPNB1, ZC3H7B, HNRNPC, EIF4B, RIOK1, GEMIN4, TTI1, ALYREF, RPL17, CDV3, COPG1, RPS7, KRT2, ZYX, TXLNA, SMC2, CAPRIN1, SRPK2, PPM1B, FUS, SF3A3, SND1, VCP, RBM4, POLR2B, ELP1, EIF1AX, ZNF326, RPL18, NASP, RPS6, EEF2, EFTUD2, ZC3H4, TRIM21, EIF2B2, PRPSAP1, KRT1, EIF4G1, KHDRBS1, RPS3, CCT2, DHX36, EIF3D, HBB, PI4KA, EIF3B, RPS27, HLTF, PRPS2, WDR11, SF3A1, DHX38, HNRNPA0, TLE3, CNP, VARS1, EIF4A1, EIF3J, RPL35A, OTUD4, CCT5, RPL6, CDK1, RPLP2, PRPF31, PPM1G, ZC3H15, RALY, RPL35, ZFR, AIMP1, DHX40, EIF3H, DRG1, TPP2, DDX1, HNRNPD, SF3B2, DDX20, RPS5, ALB, RPS26, MOV10, CLUH, RPL37A, RPL24, RBM14, HNRNPL, USP9X, HDLBP, DHX57, NOB1, PRPF19, MCM3, RPS27A, IGF2BP1, RANGAP1, RTCB, HNRNPR, RPS4X, TRIM28, RPS15, GEMIN5, KARS1, RPL30, CAD, GNL3, PDS5A, RPS18, EIF3L, EIF5B, MYBBP1A, RPL19, YWHAE, SMARCC1, TBC1D4, NCBP1, SNRNP70, MATR3, ADSL, TP53, PTBP1, BUB3, GTF2B, LARP1, RAD50, TUBB4B, LUC7L2, CCT8, YWHAG, CKAP5, RPL26, FAM120A, PHF6, RARS1, SPIN1, EIF3F, RPS19, TUBA1C, MTHFD1, EIF3G, SNRPE, RPL28, SRP68, DHX15, PABPC4, ANAPC7, GPRASP2, ARHGEF2, RPL11, EIF5, EPRS1, SNRPB, EIF4A2, RPS11, GTPBP1, EIF3M, NUCLEOLIN, HNRNPAB, RUVBL2, EIF2B3, RPL15, ABCF1, RPL3, PARP1, EIF4G2, PSMD2, KPNA1, HNRNPK, GEMIN2, NPM1, NUP160, RPL7, SNRPD3, CLASP1, XRN2, RPL36, DHX30, EIF2A, RPS23, RPL18A, RPS17, HNRNPA3, IGF2BP3, CAMSAP3, TRIM25, YTHDC2, PABPC1, EIF3C, EEF1D, RFC1, ROCK1, IARS1, BCLAF1, STRAP, EEF1B2, UBR4, TUBA1B, MCM5, G3BP1, SSRP1, ANP32B, DARS1, HNRNPM, RPL31, PHGDH, CCAR2, CLASP2, XRCC6, RPL7A, SNRNP200, HSP90AB1, EIF3I, PFKM, RPL13, KRT10, RPL22, HTATSF1, PRRC2A, RBM10, PRRC2B, YBX1, HSPA8, DIS3, FHL1, EIF2B4, DDX5, DHX29, HNRNPA1, PPIL4, TCP1, SF3B3, RPL32, RANBP2, TUBB, PRPS1, KPNA2, LARS1, SYNCRIP, TRIP6, SRPK1, SRSF3, RBMX, RPS12, MTREX, TARDBP, RPS16, AP1B1, RPS2, TLE1, KPNA4, RPL38, PFKP, DDX21, EIF2S1, GAPDH, NAP1L1, HSP90AA1, EIF3K, DNAJA1, DDX17, SF3B4, IGF2BP2, TUBG1, SMC4, ZRANB2, RPL10, WDR77, RPS25, PRKDC, EIF2B5, DYNC1H1, RB1CC1, SKIC8, IRS4, EIF3E, HNRNPUL2, PFKL, PRRC2C, RUVBL1, RPL12, GIGYF2, RACK1, EIF4A3, CSE1L, RPLP1, CCT7, ACAP2, U2AF2, RAVER1, CCT4, RTRAF, DDX39B, RPL14, BZW2, EIF2S2, ADAR, GRWD1, PDCD4, RPL27A, PRPSAP2, EIF3A, RPL13A, RPS14, SRRT, XPO1, HNRNPLL, RPLP0, RPL5, MRE11
